Paper: PMC10280853
Source: Rummagene, which extracts columns of genes from supplementary tables. Genes are given as human symbols even where the study used another organism, and not in the table's order.

Column: 12967_2023_4156_MOESM1_ESM.docx-3-DEGs_of_HAGC
Caption: imagesfrom patients with HAGC or NAGC. We found HAGCwere complicated with diffuse BMM (Fig. **1**)  Additional file 1: Figure S1. The promotion of gastric cancer cell motility by ACTN2 was independent of other genes. Cell migration and invasion were detected when AGS cells were co-transfected with ACTN2 and ADIPOQ (A), and SNU-16 cells were co-transfected with ACTN2 and SYT12/SPINK6 (B, C). The bars indicate the SD. The results are expressed as the mean ± SD of five independent experiments. *p < 0.05, **p < 0.01 using Ordinary one-way ANOVA. ns, no significance. Figure S2. (A) α-Actinin-2 promotes GC cell migration by facilitating the increase and growth of filopodia. SNU-16 cells were transfected with GFP or GFP-α-Actinin-2 for 24 h, then cells were stained for DAPI (Nucleus, blue), GFP/GFP-α-Actinin-2 (green) and F-Actin (red). (B-E) Overexpression of α-actinin-2 had no influence of cell viability and apoptosis. (B) Cell viability were detected when AGS/ SNU-16 cells were transfected with ACTN2 from day 1 to 7. (C) Clone formation assay in AGS and SNU-16 cells with stable ACTN2 overexpression. (D) Cell cycle data were measured by flow cytometry in AGS and SNU-16 cells with stable ACTN2 overexpression. (E) Cell apoptosis were detected by Annexin V/PI assay after transfection with ACTN2. The bars indicate the SD. The results are expressed as the mean ± SD of five independent experiments. Figure S3. (A) The identify of N-terminal and C-terminal amino acid sequence between α-Actinin 1, 2, 3 and 4. (B) GFP-α-Actinin 1, 2, 3 or 4 was overexpressed in AGS cells for 24 h, then cell lysates were harvested and subjected to Western blotting using indicated antibodies. (C) AGS cells were transfected with α-Actinin-2 for 24 h, then the membrane extract (PM), cytoplasmic extract (Cyto) and nuclear extract (Nu) of cells were separated by the Subcellular Protein Fractionation Kit. Glut1, the protein marker of PM; Tubulin, the protein marker of Cyto; Histone H1, the protein marker of Nu. (D) GFP-α-Actinin-2 was co-transfected with or without α-Actinin-2 siRNAs in AGS cells for 24 h, then cells were treated as in (Figure 3B) to separate the supernatant and pellet. The pellet was used for co-Immunoprecipitation (IP) assay by using α-Actinin-2 antibodies. Figure S4. (A) α-Actinin-2 was co-transfected with or without α-Actinin-1 siRNAs in AGS cells for 24 h, then cells were lysed for co-Immunoprecipitation (IP) assay by using α-Actinin-2 antibodies. (B and C) In vitro G-Actin/F-Actin and α-Actinin-1:α-Actinin-4 complex or α-Actinin-2:α-Actinin-4 complex binding studies were performed and analyzed by Western blotting using the indicated antibodies, (B) and (C) show inputs of the experiment. Figure S5. NF-κB pathway was activated in HAGC. (A, B) GO analysis with differentially expressed genes in NAGC vs normal as well as HAGC vs normal. (C) Pathway specifically enriched in HAGC by GO analysis. (D) Heatmap representing differential expressed genes (fold change > 2) wh [...]
Genes (16): OLFML2B, LUZP2, ONECUT2, APOE, FOXS1, ACTN2, LILRA4, ALPG, PGA3, SYT12, THBS2, ADIPOQ, CFTR, FGL1, FEZF1, SPINK6
